Paper: PMC8416908 (part 6 of 10)
Source: Rummagene, which extracts columns of genes from supplementary tables. Genes are given as human symbols even where the study used another organism, and not in the table's order.

Column: Table_1.xlsx-DEG_CODEL-Unnamed_79
Caption: study, we select the top 10, 20, 30, 50, 100, and 150 DERs (see **Supplementary Table 1**)  Click here for additional data file
Genes (58): PDSS1, CUEDC2, ARK2N, CEP70, MS4A2, UBN2, SH2D6, IGBP1, POLN, FETUB, LAMTOR3, PPP1R1C, ITSN1, MTUS1, ASB2, OPN1SW, TUB, KNSTRN, SLC39A7, SLC25A4, OSBPL1A, ANXA11, ZNF846, RNASE1, ACOX2, CAMKMT, NDUFS1, TRRAP, PITX1, NPAS2, PGAP4, CERT1, DUSP26, ZNF697, PLEKHS1, DEFB136, PHACTR3, HMG20B, DLL4, PLXND1, TRIM3, CNIH1, ABHD17B, STRIP2, MELK, TRIM4, DEPP1, ZC3H4, SHISA4, BCL10, SACM1L, LRMDA, EVPLL, TRAM1L1, CCDC60, C20orf96, BTBD10, DDX43

Column: Table_1.xlsx-DEG_CODEL-Unnamed_80
Caption: study, we select the top 10, 20, 30, 50, 100, and 150 DERs (see **Supplementary Table 1**)  Click here for additional data file
Genes (59): CCDC60, KRTCAP2, SACM1L, ASB2, UBE3B, PPOX, EVI2B, DLL4, DEFB136, NDUFS1, PLXND1, RAB37, STRIP2, ANXA11, MAGEB16, CEP70, CUEDC2, OPN1SW, FETUB, SH2D6, BICDL2, FREM2, CRYZL1, DEPP1, DNAAF9, IGBP1, PITX1, ARK2N, RBM28, SMAD7, EFR3B, LRMDA, C8orf76, NAT9, ZNF805, ARPC5, ANKRD7, GPR34, PDE4A, PLEK, MS4A2, CERT1, NPAS2, NKX6-2, HMG20B, TRIM4, MSLN, PLA2G12B, FAM194C, TUB, APOL4, BTBD10, ZNF846, MELK, SLC25A4, PPP1R1C, PGAP4, C20orf96, CYP3A43

Column: Table_1.xlsx-DEG_CODEL-Unnamed_81
Caption: study, we select the top 10, 20, 30, 50, 100, and 150 DERs (see **Supplementary Table 1**)  Click here for additional data file
Genes (69): CROT, DDX43, TUB, DNAAF9, OR4N2, BCL10, PHACTR3, RAB37, CEP70, TENT5A, NDUFS1, EVPLL, C20orf96, MRPS18B, NPAS2, IGBP1, MS4A2, TRIM4, MELK, AP3S2, STAM2, KNSTRN, PPOX, MTUS1, PGAP4, STRIP2, PLXND1, KRIT1, HPCAL4, UBN2, PLA2G12B, CERT1, DLL4, BICDL2, DEFB136, FRYL, ZNF805, SACM1L, HMG20B, OPN1SW, PPP1R1B, HMBS, KLHDC8A, CCNE1, RANBP9, PDE4C, FREM2, TRAM1L1, ZNF846, PTGR1, TRRAP, MSLN, FETUB, TBC1D2B, CUEDC2, LRMDA, HDHD3, ALDH3A2, CCDC60, ASB2, KRTCAP2, PITX1, ZC3H4, RNASE1, DACT2, TRIM3, BTBD10, FAM194C, LAMTOR3

Column: Table_1.xlsx-DEG_CODEL-Unnamed_82
Caption: study, we select the top 10, 20, 30, 50, 100, and 150 DERs (see **Supplementary Table 1**)  Click here for additional data file
Genes (62): DUSP26, HOXD10, CERT1, ZNF846, UBE3B, TFF3, NRP2, FAM194C, EVI2B, C20orf96, CEP70, PPP1R1B, CRYZL1, STRIP2, DACT2, PHACTR3, NDUFS1, BICDL2, TUB, PTGR1, HOMER2, KIN, NPAS2, ACOX2, BCL10, PLA2G12B, RANBP9, BTBD10, PROS1, DLL4, ZNF678, TRIM4, SH2D6, KLHDC8A, FETUB, LAMTOR3, DEPP1, MELK, PPP1R1C, ZC3H4, ZNF805, DEFB136, ANKRD7, SLC39A7, OR5AK2, AP3S2, SAT2, RNASE1, MSLN, DDX43, PDE4C, LRMDA, MAGEB16, DNAAF9, OPN1SW, STAM2, EFR3B, CUEDC2, MTUS1, CCNE1, ACOT13, STX1A

Column: Table_1.xlsx-DEG_CODEL-Unnamed_83
Caption: study, we select the top 10, 20, 30, 50, 100, and 150 DERs (see **Supplementary Table 1**)  Click here for additional data file
Genes (66): FLI1, ZNF846, TUB, PTGR1, PPOX, SLC39A7, CERT1, NDUFS1, BTBD10, SLC25A4, ACE2, PLA2G12B, HPCAL4, KLHDC8A, ACOX2, ANGPTL8, PGAP4, DUSP26, EVI2B, RAB37, PPP1R1B, PRKCH, RANBP9, FRYL, TRMT6, HOXD10, FAM194C, RNASE1, CCDC60, TRAM1L1, SACM1L, SMAD7, PLEKHS1, UBE3B, SHISA4, TRIM3, NPAS2, PDSS1, MELK, NUDT5, ANKRD7, GPR34, TSG101, IGBP1, BCL10, LAMTOR3, STRIP2, VEGFC, PLXND1, MAGEB16, TEX12, DACT2, EFR3B, CUEDC2, KNSTRN, MS4A2, TRIM4, SLC15A3, PLEK, TCF4, CEP70, UPP2, CNIH1, AP3S2, VAMP1, DNAAF9

Column: Table_1.xlsx-DEG_CODEL-Unnamed_84
Caption: study, we select the top 10, 20, 30, 50, 100, and 150 DERs (see **Supplementary Table 1**)  Click here for additional data file
Genes (65): EFR3B, PPP1R1B, ZC3H4, MTUS1, TCF4, ACOX2, STX1A, TRIM4, TP53INP2, TSKS, SLC25A4, SACM1L, LAMTOR3, DACT2, OPN1SW, LRRC63, CUEDC2, PDE4A, SMAD7, MFSD6, LRMDA, NPAS2, MESP2, PHACTR3, SLC39A7, CERT1, PTGR1, RBP7, HPCAL4, NKX6-2, HOXD10, IGBP1, FETUB, CCDC148, MS4A2, DUSP26, PLA2G12B, TENT5A, CC2D2A, DLL4, STAM2, SH2D6, AP3S2, NDUFS1, BTBD10, ARK2N, DEPP1, HCN1, PITX1, STRIP2, ANKRD7, ADAMTS6, MAGEB16, SEMA3B, MSLN, TLCD3B, CCDC60, C20orf96, HMG20B, VEGFC, MELK, ZNF846, EVPLL, BICDL2, FAM194C

Column: Table_1.xlsx-DEG_CODEL-Unnamed_85
Caption: study, we select the top 10, 20, 30, 50, 100, and 150 DERs (see **Supplementary Table 1**)  Click here for additional data file
Genes (67): KNSTRN, DEPP1, SLC25A4, NKX6-2, TRIM3, CAMKMT, CUEDC2, MAGEB16, GPR34, POLN, KDELR1, PGAP4, ACOT13, TUB, PPP1R1C, MSLN, UBN2, HOXD10, ERC2, FRYL, CERT1, GPATCH11, PPP1R1B, EFR3B, IGBP1, DLL4, BTBD10, LRMDA, CCDC60, UBE3B, TRRAP, PDE4C, MTUS1, PRKCH, TRIM4, MPG, CCNE1, FETUB, LMF2, PITX1, C20orf96, RNASE1, OR5AK2, ACOX2, SLC39A7, BICDL2, ANKRD7, TCF4, SMAD7, TSKS, PLEK, ZNF678, CACNA1C, STAM2, SLC39A9, PROS1, LAMTOR3, HPCAL4, CEP70, STRIP2, HMBS, MS4A2, ZNF846, NPAS2, OR4N2, DEFB136, PLA2G12B

Column: Table_1.xlsx-DEG_CODEL-Unnamed_86
Caption: study, we select the top 10, 20, 30, 50, 100, and 150 DERs (see **Supplementary Table 1**)  Click here for additional data file
Genes (62): ASB2, ARK2N, NUDT5, HMG20B, CCDC134, CEP70, FETUB, SH2D6, UBN2, ANKRD7, OR4N2, PLEK, GPR34, DEFB136, MSLN, LAMTOR3, SLC6A3, KIN, IGBP1, FRYL, DDX43, SACM1L, PDSS1, FAM194C, MRPL10, MFSD6, ZNF846, TSG101, ABHD17B, PITX1, DEPP1, PLEKHS1, EFR3B, RANBP9, INTS13, TEC, CERT1, MS4A2, RAB6B, ZNF678, ACOT13, KNSTRN, MTUS1, CUEDC2, HPCAL4, CCDC60, OPN1SW, PROS1, NPAS2, PGAP4, SAMTOR, STRIP2, PLXND1, DUSP26, SLC25A4, TRRAP, AP3S2, TRMT6, NDUFS1, GHRHR, LRMDA, CC2D2A

Column: Table_1.xlsx-DEG_CODEL-Unnamed_87
Caption: study, we select the top 10, 20, 30, 50, 100, and 150 DERs (see **Supplementary Table 1**)  Click here for additional data file
Genes (59): PROS1, UBN2, LAMTOR3, ZNF283, TENT5A, BCL10, ALOX15, DLL4, PSMD2, RAMP3, KLHDC2, MSLN, DNAAF9, OR5AK2, ZNF706, HOMER2, STRIP2, FETUB, TEC, DDX43, DEPP1, PPP1R1B, LRMDA, CCDC60, BSDC1, EFR3B, CAMKMT, TRIM4, RBP7, ZNF805, DACT2, SH2D6, DUSP26, UBE3B, GPR34, STAM2, SLC25A4, BTBD10, MELK, ZNF846, MS4A2, TBC1D2B, PGAP4, TRRAP, PLXND1, LRRC63, ZNF678, HOXD10, ACOX2, PTGR1, CERT1, ZC3H4, TRAM1L1, CUEDC2, ADAM12, KLHDC8A, PITX1, FRYL, ASB2

Column: Table_1.xlsx-DEG_CODEL-Unnamed_88
Caption: study, we select the top 10, 20, 30, 50, 100, and 150 DERs (see **Supplementary Table 1**)  Click here for additional data file
Genes (62): ZC3H4, MRPL10, FLI1, RNASE1, TRIM4, MS4A2, PLA2G12B, CCDC134, STAM2, HPCAL4, CERT1, SLC15A3, ABCD2, PROS1, OR4N2, BICDL2, HOXD10, RANBP9, TRMT6, TRAM1L1, TUB, PITX1, UBN2, PHACTR3, CDH19, CEP70, KIN, DNAAF9, C20orf96, PDSS1, FAM25G, TENT5A, TSG101, SIGLEC9, MTUS1, YJU2, UBE3B, ZNF846, EVPLL, DUSP26, DDX43, ACOT13, RBP7, ALOX15, TSKS, OPN1SW, MAGEB16, DEFB136, RFX6, CUEDC2, UPP2, DEPP1, ACOX2, STX1A, PLXND1, NUDT5, NDUFS1, TEX12, SHISA4, SACM1L, KLHDC8A, EFR3B

Column: Table_1.xlsx-DEG_CODEL-Unnamed_89
Caption: study, we select the top 10, 20, 30, 50, 100, and 150 DERs (see **Supplementary Table 1**)  Click here for additional data file
Genes (63): HERC5, MSLN, PHACTR3, DEFB136, MPG, PLXND1, DUSP26, PDSS1, STAM2, FAM25G, PTGR1, DDX43, DNAAF9, ZNF678, ALOX15, ZC3H4, SLC15A3, PPP1R1C, PROS1, GPR34, UPP2, INTS13, MS4A2, TEX12, TRAM1L1, RFX6, ACOX2, HOXD10, ARPC5, RANBP9, RNASE1, IGBP1, SMAD7, OR4N2, SLC25A4, TRIM3, TRIM4, KNSTRN, LPL, GAS6, CROT, DEPP1, ASB2, NBPF1, SACM1L, HOXA3, FETUB, CEP70, OR5AK2, FRYL, CUEDC2, TRRAP, CERT1, ACOT13, TRAPPC2, NUDT5, ZNF846, NHERF1, ITSN1, DACT2, CCDC60, KIN, FAM194C

Column: Table_1.xlsx-DEG_CODEL-Unnamed_90
Caption: study, we select the top 10, 20, 30, 50, 100, and 150 DERs (see **Supplementary Table 1**)  Click here for additional data file
Genes (64): CDH19, MELK, LPL, INTS13, PPP1R1C, UBN2, SLC25A4, DUSP26, DDX43, ACOX2, STAM2, SOX7, KLHDC8A, TEX12, ASB2, SACM1L, NPAS2, TRIM3, PLXND1, HMG20B, RANBP9, PROS1, ZNF846, OPN1SW, TRAM1L1, AP3S2, DLL3, TRMT6, BICDL2, DNAAF9, DLL4, SMAD7, IGBP1, CCDC60, UPP2, PITX1, C20orf96, EEF1A1, OR4N2, PLA2G12B, DEFB136, DACT2, MRPL10, PDSS1, NKX6-2, CERT1, DEPP1, RAMP3, TFF3, TENT5A, ANGPTL8, PSMD2, UBE3B, CAMKMT, ZNF805, CCDC134, PTGR1, TUB, MS4A2, HPCAL4, FRYL, CUEDC2, SHISA4, TRRAP

Column: Table_1.xlsx-DEG_CODEL-Unnamed_91
Caption: study, we select the top 10, 20, 30, 50, 100, and 150 DERs (see **Supplementary Table 1**)  Click here for additional data file
Genes (63): LRMDA, TUB, FAM25G, ZC3H4, PHACTR3, HPCAL4, MSLN, STAM2, RFX6, UBN2, HMG20B, ZNF846, SACM1L, CERT1, LPL, VEGFC, NPAS2, STXBP4, SH2D6, CCDC60, OR4N2, NDUFS1, TRAM1L1, HERC5, HOXD10, UPP2, FAM194C, OPN1LW, EFR3B, ABHD17B, DACT2, FRYL, TSKS, STRIP2, CCDC149, ALOX15, MS4A2, BSDC1, IGBP1, OPN1SW, RANBP9, AP3S2, ERC2, SLC39A7, NPAS3, TRAPPC2, KLHDC8A, DUSP26, ZNF678, SHISA4, DNAAF9, DEPP1, RAB37, DEFB136, UBE3B, MPG, FETUB, RNASE1, PRKCH, SIGLEC9, PITX1, GAL3ST3, ANXA11

Column: Table_1.xlsx-DEG_CODEL-Unnamed_92
Caption: study, we select the top 10, 20, 30, 50, 100, and 150 DERs (see **Supplementary Table 1**)  Click here for additional data file
Genes (63): EFR3B, OR5AK2, LRMDA, TSG101, TSKS, NDUFS1, LPL, PLA2G12B, CNIH1, TRIM3, ARPC5, HMBS, ACOX2, SRRM1, IGBP1, KRT222, PDSS1, IDH1, GPR34, FRYL, HOXD10, PSMD2, CCDC148, TRAM1L1, C20orf96, BICDL2, ZNF846, ALDH3A2, FAM194C, FAM25G, HMG20B, ZC3H4, MRPL10, RNASE1, MELK, NPAS2, TEC, CT83, RPL26L1, FETUB, DEPP1, MRPS18B, TLCD3B, TUB, NUDT5, STRIP2, EVPLL, PTGR1, SHISA4, DUSP26, MSLN, TCF4, PHACTR3, OR4N2, BTBD10, VEGFC, RHOV, CERT1, CEP70, OPN1SW, UBN2, PLXND1, ACE2

Column: Table_1.xlsx-DEG_CODEL-Unnamed_93
Caption: study, we select the top 10, 20, 30, 50, 100, and 150 DERs (see **Supplementary Table 1**)  Click here for additional data file
Genes (67): SLC25A4, DEPP1, CRYZL1, SMAD7, BCL10, ACOX2, NPAS2, TRMT6, IGBP1, ITSN1, TEC, SLC39A7, RAB37, HPCAL4, TUB, PHACTR3, KIN, TENT5A, PPP1R1B, HOXD10, MSLN, BICDL2, SACM1L, ZNF805, MRPL10, CAMKMT, PDSS1, TRIM4, FRYL, GAS6, SHISA4, PLXND1, MTUS1, VEGFC, ALOX15, GPR34, ASB2, MPG, INTS13, ARK2N, SH2D6, CCDC60, CERT1, CUEDC2, PPP1R1C, TBC1D2B, TSG101, UPP2, CEP70, C20orf96, BTBD10, PLA2G12B, TRAM1L1, PTGR1, ZNF846, OR5AK2, HMG20B, PITX1, DUSP26, CCDC149, RFX6, STAM2, STRIP2, EVI2B, OPN1SW, ZNF678, GPATCH11

Column: Table_1.xlsx-DEG_CODEL-Unnamed_94
Caption: study, we select the top 10, 20, 30, 50, 100, and 150 DERs (see **Supplementary Table 1**)  Click here for additional data file
Genes (66): PLXND1, TRIM3, MSLN, ANXA11, PTGR1, KLHDC8A, CCNA2, KIN, PGAP4, TRIM4, OR5AK2, PPOX, TEX12, RNASE1, FETUB, NPAS2, GAL3ST3, NRP2, IGBP1, TEC, TENT5A, PDSS1, HMBS, ADAMTS6, UPP2, PITX1, ZNF846, RAMP3, CCDC60, TUB, ADAM12, DLL4, NKX6-2, DACT2, VEGFC, LRMDA, MTUS1, TSKS, ABHD17B, RANBP9, MS4A2, DEFB136, AP3S2, OR4N2, SAT2, ZNF678, GPR34, ANKRD7, EVPLL, BICDL2, VAMP1, SHISA4, TRAM1L1, RFX6, ING3, HCN1, SDCBP2, SLC25A4, PRKCH, HMG20B, HOXA3, LAMTOR3, KDELR1, KNSTRN, STAM2, MTCH1

Column: Table_1.xlsx-DEG_CODEL-Unnamed_95
Caption: study, we select the top 10, 20, 30, 50, 100, and 150 DERs (see **Supplementary Table 1**)  Click here for additional data file
Genes (62): NUDT5, FREM2, KNSTRN, ASB2, PSMD2, RNASE1, MS4A2, CUEDC2, DEPP1, TRAM1L1, KLHDC8A, ZC3H4, OPN1SW, POLN, TRIM4, NDUFS1, PROS1, FAM194C, IGBP1, SACM1L, DUSP26, OR4N2, HERC5, DLL4, RBM28, ZNF805, SH2D6, MPG, TMEM59, TBC1D2B, GHRHR, LAMTOR3, LRMDA, CEP70, PLXND1, CDH19, KRT222, INTS13, ACOX2, OR5AK2, KRTCAP2, MTUS1, STRIP2, LPL, NKX6-2, GAL3ST3, PDE4C, SMAD7, HOXD10, DNAAF9, DACT2, UBE3B, FETUB, ITSN1, ZNF846, EVPLL, TSKS, CNIH1, BTBD10, AP3S2, MSLN, RANBP9

Column: Table_1.xlsx-DEG_CODEL-Unnamed_96
Caption: study, we select the top 10, 20, 30, 50, 100, and 150 DERs (see **Supplementary Table 1**)  Click here for additional data file
Genes (61): CEP126, GHRHR, UBE3B, STRIP2, HOXD10, MSLN, CERT1, LAMTOR3, C20orf96, MTCH1, HPCAL4, SCHIP1, RFX6, UPP2, HMBS, EFR3B, OR4N2, TRIM3, SKIC2, ACOX2, CNIH1, UBN2, MPG, NKX6-2, BTBD10, ASB2, FETUB, DUSP26, RNASE1, NUDT5, PLXND1, PSMD2, GAL3ST3, SH2D6, ZNF283, MTUS1, KNSTRN, BICDL2, SLC39A7, SLC15A3, TENT5A, MS4A2, PITX1, EVPLL, PPP1R1C, LRMDA, IGBP1, SLC25A4, ZNF805, ZC3H4, TRAPPC2, DDX43, DEFB136, PPP1R1B, KLHDC8A, GPR34, CCNE1, OR5AK2, CEP70, DACT2, ACE2

Column: Table_1.xlsx-DEG_CODEL-Unnamed_97
Caption: study, we select the top 10, 20, 30, 50, 100, and 150 DERs (see **Supplementary Table 1**)  Click here for additional data file
Genes (60): UBE3B, TSG101, IL17RD, DNAAF9, NDUFS1, PTGR1, IGBP1, ZNF805, ASB2, FAM25G, CC2D2A, YJU2, MTUS1, SIGLEC9, MRPL10, TRRAP, RAMP3, RNASE1, OR5AK2, SLC25A4, HPCAL4, ANKRD7, AP3S2, DEPP1, HOXD10, HDHD3, PLEK, TRAM1L1, STAM2, HMG20B, ACOX2, TUB, SOX7, LAMTOR3, ABHD17B, PPP1R1B, C20orf96, RHOV, CUEDC2, HOXA3, PLA2G12B, ALOX15, PDSS1, MS4A2, CERT1, LRMDA, ADAM12, OR4N2, NPAS2, NKX6-2, SMAD7, SH2D6, ZNF846, DACT2, RFX6, ZC3H4, BTBD10, OPN1SW, PHACTR3, FRYL

Column: Table_1.xlsx-DEG_CODEL-Unnamed_98
Caption: study, we select the top 10, 20, 30, 50, 100, and 150 DERs (see **Supplementary Table 1**)  Click here for additional data file
Genes (66): SLC25A4, PHACTR3, DEPP1, STX1A, KLHDC8A, SHISA4, PLA2G12B, MSLN, DEFB136, ASB2, SLC15A3, HERC5, SACM1L, OPN1SW, OR5AK2, LRMDA, EVPLL, EEF1A1, DNAAF9, INTS13, CCDC60, STRIP2, SLC39A7, KIN, NUDT5, EFR3B, PPP1R1B, RNASE1, LAMTOR3, DUSP26, ALOX15, IGBP1, C20orf96, DACT2, SMAD7, SMIM2, MFSD6, HOXD10, HOXA3, SH2D6, RANBP9, DLL4, CERT1, TRIM4, TSG101, PTGR1, OR4N2, ABHD17B, AP3S2, UBN2, ZNF846, ZNF805, STAM2, HOMER2, GPR34, TBC1D2B, SIGLEC9, MRPS18B, RFX6, MS4A2, TRAM1L1, PDSS1, ARPC5, NPAS2, BCL10, CUEDC2

Column: Table_1.xlsx-DEG_CODEL-Unnamed_99
Caption: study, we select the top 10, 20, 30, 50, 100, and 150 DERs (see **Supplementary Table 1**)  Click here for additional data file
Genes (61): IGSF6, DLL3, UPP2, PPP1R1B, HPCAL4, STAM2, ZNF846, MPG, TSKS, GAL3ST3, OPN1SW, NPAS2, MTUS1, MS4A2, ITGAE, ITSN1, TBC1D2B, AP3S2, CERT1, OR5AK2, SRRM1, BICDL2, NDUFS1, MSLN, OR4N2, HERC5, SH2D6, CC2D2A, SEMA3B, TRRAP, DEFB136, VEGFC, GDA, ARPC5, SOX7, STRIP2, IL17RD, ASB2, PITX1, FAM194C, RANBP9, KLHDC8A, PLEK, ABHD17B, ADAM12, BCL10, LPL, PDSS1, ERC2, DLL4, TENT5A, HMBS, FRYL, DDX43, GPR34, KY, BTBD10, NKX6-2, RNASE1, PDE4A, PHACTR3

Column: Table_1.xlsx-DEG_CODEL-Unnamed_100
Caption: study, we select the top 10, 20, 30, 50, 100, and 150 DERs (see **Supplementary Table 1**)  Click here for additional data file
Genes (63): TEX12, HOMER2, SLC25A4, STRIP2, LRMDA, CAMKMT, BICDL2, MS4A2, STXBP4, PPOX, TUB, MRPL10, PLEK, TSKS, FRYL, CNIH1, TENT5A, SHISA4, PROS1, ZNF846, BTBD10, CCDC148, LAMTOR3, TSG101, NUDT5, C20orf96, CCDC60, UBE3B, UPP2, DEPP1, DNAAF9, OR4N2, EFR3B, GPR34, OR5AK2, CUEDC2, ASB2, ATP6V1H, GAL3ST3, RAB37, KLHDC8A, TRRAP, RNASE1, PHACTR3, ACOX2, MTUS1, LPL, NDUFS1, TEC, DACT2, TRAM1L1, EVPLL, PPP1R1C, CERT1, KIN, PLXND1, KNSTRN, TRIM4, DLL4, VEGFC, DUSP26, CC2D2A, AP3S2

Column: Table_1.xlsx-DEG_CODEL-Unnamed_101
Caption: study, we select the top 10, 20, 30, 50, 100, and 150 DERs (see **Supplementary Table 1**)  Click here for additional data file
Genes (72): SH2D6, PDSS1, MTCH1, MS4A2, HOXD10, DNAAF9, ANXA11, NKX6-2, DDX43, PLA2G12B, MTUS1, RAMP3, TCP11L1, PPP1R1C, ARPC5, AP3S2, ACOX2, BICDL2, MRPS18B, FRYL, IGBP1, MRPL10, CERT1, TBC1D2B, TEX12, RNASE1, SNRPE, ZNF846, UBE3B, CCDC149, HOMER2, OR4N2, TUB, HMBS, LRMDA, SRRM1, KRTCAP2, OR5AK2, SLC25A4, ALOX15, EVPLL, PLXND1, MAGEB16, DUSP26, FETUB, C20orf96, PLEK, TSKS, NPAS2, TRIM4, UPRT, DACT2, LRRC63, ZNF805, SACM1L, SIGLEC9, HPCAL4, TRRAP, STRIP2, ASB2, EFR3B, TRAM1L1, GPR34, KIN, LPL, MSLN, NDUFS1, PITX1, STAM2, MELK, FAM194C, DLL4

Column: Table_1.xlsx-DEG_CODEL-Unnamed_102
Caption: study, we select the top 10, 20, 30, 50, 100, and 150 DERs (see **Supplementary Table 1**)  Click here for additional data file
Genes (60): DLL4, MS4A2, DUSP26, FNBP4, CUEDC2, OR5AK2, TRIM3, FAM25G, PITX1, DLL3, BCL10, KRT222, EEF1A1, EVI2B, TRAM1L1, SMAD7, RAMP3, BICDL2, PTGR1, PROS1, CCDC60, TSG101, HOXA3, UBN2, TRIM4, GAL3ST3, PPOX, SH2D6, C20orf96, STX1A, NKX6-2, INTS13, DNAAF9, TRAPPC2, LAMTOR3, GPR34, TEX12, ACOX2, CCDC148, DEPP1, PLXND1, PPP1R1B, ANGPTL8, ZNF805, MESP2, RANBP9, HDHD3, MRPL10, NPAS2, MSLN, SRRM1, OR4N2, TSKS, FAM194C, BSDC1, CCDC149, NDUFS1, AP3S2, EFR3B, PSMD2

Column: Table_1.xlsx-DEG_CODEL-Unnamed_103
Caption: study, we select the top 10, 20, 30, 50, 100, and 150 DERs (see **Supplementary Table 1**)  Click here for additional data file
Genes (73): AP3S2, KLHDC8A, KNSTRN, RFX6, TEC, PGAP4, VAMP1, TRRAP, KIN, GPR34, RNASE1, BCL10, FREM2, NKX6-2, LRMDA, SACM1L, GHRHR, IGBP1, SLC25A4, LAMTOR3, PITX1, PLEKHS1, ASB2, DUSP26, CCDC60, CEP70, PDE4C, MPG, ZNF805, CUEDC2, HOXD10, SMAD7, INTS13, MRPL10, CCNE1, PPM1E, ASPHD2, TENT5A, C20orf96, STRIP2, BICDL2, HPCAL4, IDH1, MS4A2, PLXND1, MSLN, POLN, OPN1LW, ABHD17B, TEX12, HOXA3, PLA2G12B, CACNA1C, PROS1, DLL4, TRIM3, TRAM1L1, DACT2, PTGR1, OPN1SW, RAMP3, ARPC5, ACE2, TSKS, CERT1, STAM2, EEF1A1, ZC3H4, STX1A, ACOT13, CNIH1, PDSS1, OR4N2

Column: Table_1.xlsx-DEG_CODEL-Unnamed_104
Caption: study, we select the top 10, 20, 30, 50, 100, and 150 DERs (see **Supplementary Table 1**)  Click here for additional data file
Genes (68): CEP70, RBM28, SAT2, GPR34, DUSP26, HOXD10, ARPC5, CCDC149, HMG20B, BTBD10, STAM2, LAMTOR3, PDSS1, DDX43, CUEDC2, TSKS, OR5AK2, ITGAE, EFR3B, OPN1SW, FREM2, GAL3ST3, TRAM1L1, CTSZ, MN1, TCF7L1, KLHDC8A, TRRAP, TEC, PPOX, PLEKHS1, NUDT5, TRIM3, MRPL10, ANGPTL8, C20orf96, KRT222, ALOX15, NPAS2, SLC39A9, EVPLL, HOMER2, PPP1R1C, DNAAF9, SACM1L, CNIH1, TBC1D2B, MS4A2, PPP1R1B, UBE3B, HPCAL4, STRIP2, TRIM4, GPATCH11, SH2D6, OR4N2, CCDC60, RANBP9, INTS13, SMAD7, NDUFS1, YJU2, VEGFC, RFX6, PTGR1, LRMDA, ZC3H4, CCNE1

Column: Table_1.xlsx-DEG_CODEL-Unnamed_105
Caption: study, we select the top 10, 20, 30, 50, 100, and 150 DERs (see **Supplementary Table 1**)  Click here for additional data file
Genes (68): PLXND1, COL5A2, FETUB, PITX1, ATP6V1H, IGBP1, UPP2, DEPP1, SRRM1, SMAD7, BICDL2, PPP1R1C, DACT2, CEACAM16, NPAS3, ALPK2, ADAMTS6, NKX6-2, TENT5A, ZNF846, CCDC149, DNAAF9, LAMTOR3, SHISA4, ZNF805, NRP2, EFR3B, VEGFC, PTGR1, LRMDA, STX1A, OPN1SW, GPR34, RBP7, DUSP26, SAMTOR, TSG101, AP3S2, MS4A2, KLHDC8A, TCP11L1, PSMD2, PPP1R1B, RANBP9, UBE3B, STRIP2, ASPHD2, CNIH1, C20orf96, TEC, SACM1L, OR4N2, SH2D6, RNASE1, CAMKMT, ZC3H4, ACOT13, NPAS2, STAM2, TRIM4, TRAM1L1, PPP1R3G, DLL3, HOMER2, BCL10, CCDC148, FAM194C, EVPLL

Column: Table_1.xlsx-DEG_CODEL-Unnamed_106
Caption: study, we select the top 10, 20, 30, 50, 100, and 150 DERs (see **Supplementary Table 1**)  Click here for additional data file
Genes (67): SH2D6, MPG, HOXD10, ZNF846, SMAD7, PPP1R1C, BTBD10, ACOT13, DACT2, BCL10, PPP1R1B, HOXA3, DLL3, MELK, LPL, CUEDC2, NKX6-2, CFC1B, SOX7, MS4A2, KRT222, UPP2, ZNF805, OR4N2, DNAAF9, HCN1, ACOX2, ATP6V1H, PITX1, ERC2, TFF3, OR5AK2, DUSP26, ALOX15, RANBP9, SACM1L, APOL4, DLL4, RNASE1, BICDL2, HERC5, FETUB, RAMP3, PPP1R3G, TEX12, MTUS1, ARPC5, NRP2, LAMTOR3, TRRAP, NUDT5, MAGEB16, TBC1D2B, MSLN, TRIM4, STAM2, VEGFC, TSKS, TSG101, DEPP1, TRIM3, CAMKMT, SHISA4, CCDC60, AP3S2, ZC3H4, PDSS1

Column: Table_1.xlsx-DEG_CODEL-Unnamed_107
Caption: study, we select the top 10, 20, 30, 50, 100, and 150 DERs (see **Supplementary Table 1**)  Click here for additional data file
Genes (69): RAMP3, KNSTRN, TBC1D2B, NUDT5, CAMKMT, PPP1R1C, OPN1LW, CUEDC2, BTBD10, UPP2, LRMDA, SLC25A4, INTS13, DACT2, HOXD10, DLL4, TCP11L1, NKX6-2, KLHDC8A, RANBP9, LAMTOR3, DLL3, SH2D6, ADAM12, AP3S2, PDE4C, TRRAP, PROS1, ERC2, TRIM4, PHACTR3, DNAAF9, PCNT, KRT222, CCDC149, ITGAE, TSKS, PLEK, FNBP4, CTSZ, PLXND1, SHISA4, ABCD2, CERT1, ZNF805, IL17RD, SIGLEC9, MTUS1, SLC39A7, EFR3B, TMEM219, DDX43, ZC3H4, ZNF846, SACM1L, ZNF283, RFX6, GPR34, BICDL2, OPN1SW, FETUB, ALOX15, CT83, OR5AK2, ARPC5, PLA2G12B, PPP1R1B, LPL, STAM2

Column: Table_1.xlsx-DEG_CODEL-Unnamed_108
Caption: study, we select the top 10, 20, 30, 50, 100, and 150 DERs (see **Supplementary Table 1**)  Click here for additional data file
Genes (70): RAMP3, ABHD17B, NPAS2, CCDC148, TRAPPC2, BICDL2, CCDC60, KRT222, AP3S2, DEPP1, DCAF4, PROS1, PSMD2, TEX12, CUEDC2, EVPLL, KNSTRN, DACT2, ASB2, RBP7, FRYL, CRYZL1, HMBS, SEMA3B, DUSP26, INTS13, ACOX2, TRAM1L1, SLC39A7, TRIM3, OR4N2, DLL4, OPN1SW, UBN2, HPCAL4, VEGFC, MRPL10, ALOX15, FAM25G, DNAAF9, TP53INP2, NUDT5, HOXD10, ZNF283, NKX6-2, LRMDA, MS4A2, NDUFS1, ERC2, GHRHR, UPP2, RPL26L1, PPP1R1C, STXBP4, PLA2G12B, RANBP9, ZC3H4, SHISA4, TSG101, IDH1, TSKS, SLC39A9, ZMAT3, TUB, MSLN, OR5AK2, PTGR1, SLC15A3, SRRM1, PDSS1

Column: Table_1.xlsx-DEG_CODEL-Unnamed_109
Caption: study, we select the top 10, 20, 30, 50, 100, and 150 DERs (see **Supplementary Table 1**)  Click here for additional data file
Genes (65): ZNF283, MAGEB16, C20orf96, MS4A2, SH2D6, LRMDA, PRR30, GPR34, CCDC60, SACM1L, GFPT2, HOXD10, PLXND1, DLL4, UBN2, TLCD3B, PDSS1, NDUFS1, FETUB, GAS6, HMBS, LAMTOR3, PLA2G12B, TEC, PPP1R1B, DNAAF9, VEGFC, CCNE1, TENT5A, NUDT5, CC2D2A, TRIM3, STX1A, DLL3, RANBP9, PGAP4, KRT222, HPCAL4, ZNF846, OR4N2, PDE4C, CFC1B, MTUS1, TRIM4, CERT1, MSLN, NHERF2, POLN, OR5AK2, GHRHR, STRIP2, TCF7L1, ACOX2, ASB2, SKIC2, UBE3B, PITX1, UPP2, KLHDC8A, KIN, CAMKMT, MRPS18B, BICDL2, ABHD17B, HDHD3

Column: Table_1.xlsx-DEG_CODEL-Unnamed_110
Caption: study, we select the top 10, 20, 30, 50, 100, and 150 DERs (see **Supplementary Table 1**)  Click here for additional data file
Genes (69): ZNF846, ALDH3A2, RANBP9, STX1A, DEPP1, ACOX2, GPR34, MTUS1, KLHDC8A, SHISA4, ALOX15, CCNE1, KRT222, PLEK, LRMDA, TBC1D2B, PDE4C, STAM2, ATP2A3, KIN, ABHD17B, CNIH1, UPP2, PPP1R1B, AP3S2, PDSS1, OR5AK2, POLN, PHACTR3, RNASE1, PLXND1, PGAP4, BTBD10, PPOX, NKX6-2, CCDC60, MTCH1, CCDC134, GAS6, CERT1, UBE3B, BICDL2, BCL10, CCDC148, LAMTOR3, TSKS, SLC39A9, CAMKMT, EVPLL, ITSN1, DUSP26, INTS13, TSLIG3A, TFF3, TRAPPC2, HOMER2, SH2D6, C20orf96, TSG101, EVI2B, PITX1, NUDT5, IGBP1, TEC, HERC5, TRIM3, TRRAP, NPAS2, GDA

Column: Table_1.xlsx-DEG_CODEL-Unnamed_111
Caption: study, we select the top 10, 20, 30, 50, 100, and 150 DERs (see **Supplementary Table 1**)  Click here for additional data file
Genes (70): PPM1L, MTCH1, NKX6-2, TRAM1L1, KNSTRN, BCL10, TUB, CEP70, RANBP9, TRRAP, MS4A2, RNASE1, GPATCH11, TRAPPC2, DLL3, SHISA4, LAMTOR3, SACM1L, PLEK, DLL4, ACOT13, ITSN1, POLN, DEPP1, PITX1, CCNE1, EFR3B, HPCAL4, NDUFS1, RFX6, STAM2, BICDL2, C20orf96, KLHDC2, DNAAF9, TSKS, DACT2, CAMKMT, AP3S2, HOXD10, RHOV, SAT2, ZNF805, TEX12, CACNA1C, KIN, RAMP3, PTGR1, MELK, KRT222, PLXND1, SLC2A5, PDSS1, IGBP1, EVPLL, ZC3H4, MESP2, TENT5A, RAB37, TCP11L1, OR4N2, SAMTOR, ZNF678, ALOX15, SH2D6, SOX7, ZNF846, VEGFC, LPL, PPP1R1B

Column: Table_1.xlsx-DEG_CODEL-Unnamed_112
Caption: study, we select the top 10, 20, 30, 50, 100, and 150 DERs (see **Supplementary Table 1**)  Click here for additional data file
Genes (67): OR5AK2, DUSP26, TRAM1L1, ACE2, SHISA4, PLXND1, HOXA3, HPCAL4, CCDC149, KIN, FETUB, PGAP4, EVPLL, RNASE1, AP3S2, NUDT5, ARPC5, CUEDC2, PDSS1, OPN1SW, DLL4, LAMTOR3, CFC1B, TRIM3, SLC25A4, PDE4A, DEFB136, PLEK, C20orf96, GAL3ST3, EFR3B, ACOX2, SACM1L, MRPL10, PTGR1, ALOX15, RBP7, PITX1, PPP1R1C, UBE3B, HOXD10, MS4A2, RANBP9, PLA2G12B, DNAAF9, LRMDA, STX1A, ZNF805, IL17RD, ZNF678, ERC2, TRRAP, TSKS, CEP70, CCDC60, PDE4C, INTS13, STRIP2, OR4N2, BTBD10, DEPP1, BICDL2, MSLN, HMG20B, PPOX, NDUFS1, SRRM1

Column: Table_1.xlsx-DEG_CODEL-Unnamed_113
Caption: study, we select the top 10, 20, 30, 50, 100, and 150 DERs (see **Supplementary Table 1**)  Click here for additional data file
Genes (65): TRAM1L1, TSG101, SIGLEC9, MTUS1, NDUFS1, MSLN, LRMDA, KLHDC8A, KNSTRN, TRRAP, EVPLL, SLC15A3, EVI2B, TUB, PPP1R1C, MRPS18B, OPN1SW, TRIM3, TEC, HDHD3, MS4A2, MN1, PPOX, PPP1R1B, NUDT5, CEP70, UBN2, ACOT13, HOXD10, IGBP1, PHACTR3, ERC2, BCL10, ZNF805, C20orf96, ZNF846, DEFB136, PGAP4, TCP11L1, FAM25G, CACNA1C, BICDL2, POLN, RNASE1, OR4N2, BTBD10, INTS13, ZNF678, NKX6-2, ZBTB34, H3-4, GPR34, DUSP26, STRIP2, HOXA3, TSKS, PLEK, TENT5A, CCDC60, ARPC5, TP53INP2, HPCAL4, CUEDC2, PDE4C, OR5AK2

Column: Table_1.xlsx-DEG_CODEL-Unnamed_114
Caption: study, we select the top 10, 20, 30, 50, 100, and 150 DERs (see **Supplementary Table 1**)  Click here for additional data file
Genes (60): FAM25G, CUEDC2, PPP1R1B, NUDT5, TRIM4, TP53INP2, GPR34, PLEK, MSLN, FRYL, ERC2, PDE4C, MS4A2, ZNF805, PTGR1, SH2D6, MRPS18B, ZNF678, ZC3H4, SIGLEC9, ZNF846, CCNA2, DUSP26, BSDC1, SACM1L, ANXA11, NPAS2, TEC, BICDL2, TSKS, UBE3B, DCAF4, CCDC60, ACOX2, PHACTR3, LPL, DMBT1, RNASE1, TCP11L1, GHRHR, UPP2, ARK2N, MTUS1, PDSS1, LAMTOR3, TXLNA, TBC1D2B, NDUFS1, KIN, IGBP1, OPN1SW, STRIP2, LRMDA, TRRAP, CRYZL1, DNAAF9, NKX6-2, SOX7, OR4N2, MTCH1

Column: Table_1.xlsx-DEG_CODEL-Unnamed_115
Caption: study, we select the top 10, 20, 30, 50, 100, and 150 DERs (see **Supplementary Table 1**)  Click here for additional data file
Genes (63): PDSS1, KY, UBN2, ZNF805, IGBP1, ZNF846, STAM2, NKX6-2, TEC, MRPS18B, CNIH1, KNSTRN, RAMP3, SMG8, ERC2, TUB, RBM34, HOMER2, TCF4, PITX1, MSLN, EVI2B, PLXND1, DRD1, CC2D2A, PPP1R1B, QRICH2, SLC25A4, PPP1R1C, OPN1SW, SHISA4, RFX6, LPL, BCL10, BICDL2, TRIM3, PPOX, CTSZ, AP3S2, MPG, DNAAF9, ACOX2, MRPL10, CEP70, ABHD17B, DEPP1, STRIP2, VEGFC, PDE4C, DUSP26, PLA2G12B, SIGLEC9, NUDT5, ALDH3A2, SOX7, ALOX15, CACNA1C, KRT222, STX1A, DLL4, CUEDC2, C20orf96, IL17RD

Column: Table_1.xlsx-DEG_CODEL-Unnamed_116
Caption: study, we select the top 10, 20, 30, 50, 100, and 150 DERs (see **Supplementary Table 1**)  Click here for additional data file
Genes (66): PBXIP1, MSLN, NPAS3, UBN2, PTGR1, TEX12, UBE3B, TUB, BCL10, BICDL2, KLHDC8A, EEF1A1, CNIH1, TRIM3, SMAD7, GAS6, DACT2, TRAPPC2, MTCH1, TRAM1L1, UPP2, NKX6-2, ALOX15, MRPL10, GPATCH11, CCNE1, ARPC5, TENT5A, HMBS, NAT9, CFC1B, OR4N2, PLXND1, GZMM, MTUS1, STRIP2, TRIM4, TSKS, SACM1L, TRRAP, EVPLL, CCDC148, CAMKMT, HPCAL4, CCDC149, ZNF846, KIN, GHRHR, CEP126, DLL3, PHACTR3, DNAAF9, ASB2, RASD2, OPN1SW, SH2D6, DUSP26, NUDT5, GDA, EVI2B, HOXD10, SIGLEC9, POLN, PPOX, CEP70, LRMDA

Column: Table_1.xlsx-DEG_CODEL-Unnamed_117
Caption: study, we select the top 10, 20, 30, 50, 100, and 150 DERs (see **Supplementary Table 1**)  Click here for additional data file
Genes (66): PLEKHS1, DEFB136, MS4A2, ALOX15, FAT3, PSMD2, CEACAM16, NUDT5, NEUROG1, PDSS1, TLCD3B, CNIH1, PITX1, KLHDC8A, BICDL2, ANGPTL8, TUB, MTCH1, SHISA4, OPN1SW, MRPL10, POLN, HMBS, STAM2, LAMTOR3, FRYL, FAM13C, ANXA11, SLC15A3, DNAAF9, VEGFC, SLC6A3, MTUS1, ACOX2, ARPC5, DLL4, IL17RD, TSKS, HPCAL4, ABHD17B, TSG101, ITGAE, PHACTR3, EVPLL, DUSP26, PPP1R1C, SLC39A9, STRIP2, ATM, RAMP3, NDUFS1, TRRAP, MSLN, AP3S2, BTBD10, CUEDC2, RAB37, TRAM1L1, HERC5, C20orf96, LPL, TEC, HDHD3, ERC2, OR5AK2, HOXD10

Column: Table_1.xlsx-DEG_CODEL-Unnamed_118
Caption: study, we select the top 10, 20, 30, 50, 100, and 150 DERs (see **Supplementary Table 1**)  Click here for additional data file
Genes (72): ZNF678, BABAM1, CERT1, ERC2, MRPS18B, HERC5, HPCAL4, PDE4C, MESP2, CCDC60, HOXD10, HCN1, CRYZL1, DNAAF9, OR4N2, SH2D6, ARPC5, LAMTOR3, ALOX15, DUSP26, TFF3, IL17RD, PPOX, ZNF805, BLVRA, BICDL2, TRIM3, SHISA4, CC2D2A, CBFA2T2, GHRHR, MTUS1, MSLN, SMAD7, LRMDA, KLHDC8A, PLEK, HOXA3, GPR34, NPAS3, KNSTRN, VEGFC, TP53INP2, OPN1SW, ASB2, NUDT5, TRRAP, PHACTR3, CEP126, POLN, EFR3B, TRAM1L1, PLXND1, PGAP4, DLL4, FBXW12, ZNF846, EVI2B, ABCD2, NRP2, TCF4, STAM2, MPG, CACNA1C, RNASE1, CNIH1, HMBS, OPN1LW, EEF1A1, LPL, AP3S2, SOX7

Column: Table_1.xlsx-DEG_CODEL-Unnamed_119
Caption: study, we select the top 10, 20, 30, 50, 100, and 150 DERs (see **Supplementary Table 1**)  Click here for additional data file
Genes (67): DUSP26, KIN, INTS13, NPAS2, DLL4, STAM2, DLL3, OR4N2, MTUS1, CUEDC2, UBN2, IGSF6, DEPP1, FAM194C, CEP70, UBE3B, TUB, KRT222, HPCAL4, KLHDC8A, CDH19, PDSS1, MRPL10, OR5AK2, RANBP9, PDE4C, ADAMTS6, SIGLEC9, SOX7, LAMTOR3, SH2D6, PLEK, TEC, CAMKMT, TRIM3, TRRAP, TEX12, OPN1SW, ACOT13, BTBD10, ZC3H4, STRIP2, NDUFS1, MSLN, EFR3B, PPP1R1B, ASPHD2, NKX6-2, TLCD3B, ABHD17B, PSMD2, HOXD10, TBC1D2B, RNASE1, TSKS, GHRHR, ASB2, HMBS, CBFA2T2, ARPC5, TFF3, ERC2, LRMDA, CTSZ, YJU2, ZNF846, DYNC1I1
